Gene lists read by software from the paper's tables and supplementary files (Rummagene). Names were converted to human gene symbols, whatever the organism studied; row order is not kept.

Genes (5): PLD2, PLCG2, PCYT1A, SLC44A1, CHKA
Column: bcj201510x2.doc-5-Gene
Caption: Click here for additional data file

Paper: PMC4382653
